Paper: PMC9201443
Source: Rummagene, which extracts columns of genes from supplementary tables. Genes are given as human symbols even where the study used another organism, and not in the table's order.

Column: Table7.xls-Sheet1-Unnamed_4
Caption: Click here for additional data file
Genes (6): ABL1 ADRA1B ADRA2A AKT1 BRAF PRKCA

Column: Table7.xls-Sheet1-Unnamed_5
Caption: Click here for additional data file
Genes (10): ADRA1A ADRA2A ADRA2B ADRA2C AKT1 BAD CALM1 EGFR HSP90AA1 PRKCB

Column: Table7.xls-Sheet1-Unnamed_6
Caption: Click here for additional data file
Genes (10): ADRA2A ADRA2C ADRB2 AKT1 BCL2 CALM3 CCND1 ERBB2 IKBKB PRKCD

Column: Table7.xls-Sheet1-Unnamed_7
Caption: Click here for additional data file
Genes (10): ADRA2B ADRB2 AKT1 BAD BRAF EGFR MAPK14 PDE4D PRKCE PTK2B

Column: Table7.xls-Sheet1-Unnamed_8
Caption: Click here for additional data file
Genes (10): ADRA2C BCL2 CCND1 CDK1 DRD1 EGFR FLT3 HSP90AA1 MAPK3 PRKCG

Column: Table7.xls-Sheet1-Unnamed_9
Caption: Click here for additional data file
Genes (9): ADRB2 BCL2L1 CDK2 DRD2 ERBB2 FLT4 HSP90AB1 MAP2K1 PRKCH

Column: Table7.xls-Sheet1-Unnamed_10
Caption: Click here for additional data file
Genes (8): CALM1 CDK4 CHRM1 CHRNA7 DRD4 FLT4 IGF1R SRC

Column: Table7.xls-Sheet1-Unnamed_11
Caption: Click here for additional data file
Genes (7): CALM3 CDK6 CHRM2 INSR JAK3 MAP3K7 TYMP

Column: Table7.xls-Sheet1-Unnamed_12
Caption: Click here for additional data file
Genes (6): CCNB1 CHRM3 FLT4 JAK3 MAPK14 MET

Column: Table7.xls-Sheet1-Unnamed_13
Caption: Click here for additional data file
Genes (6): CCND2 DRD4 EGFR HSP90AA1 KDR MAPK3

Column: Table7.xls-Sheet1-Unnamed_14
Caption: Click here for additional data file
Genes (6): CCNE1 ERBB2 HSP90AB1 HTR1B KIT PTK2

Column: Table7.xls-Sheet1-Unnamed_15
Caption: Click here for additional data file
Genes (6): HTR2A IKBKB MAPK14 MET PTK2B STAT6

Column: Table7.xls-Sheet1-Unnamed_16
Caption: Click here for additional data file
Genes (6): EGFR FLT3 HTR2B KIT NTRK1 SYK

Column: Table7.xls-Sheet1-Unnamed_17
Caption: Click here for additional data file
Genes (5): FLT4 HTR2C MCL1 PDGFRA PTK2B

Column: Table6.xls-Sheet1-Unnamed_4
Caption: Click here for additional data file
Genes (10): ABL1 ACP1 ADAM10 ADORA1 ADORA2A AKT1 ALOX12 CCND1 MAPK14 MTOR

Column: Table6.xls-Sheet1-Unnamed_5
Caption: Click here for additional data file
Genes (14): ADORA2A ADORA2B ALOX5 APP BAD BCL2 BRAF CALM1 CASP3 CCND1 CCND2 CSNK2A1 HK1 MTOR

Column: Table6.xls-Sheet1-Unnamed_6
Caption: Click here for additional data file
Genes (16): ADORA2B ADRA1B ADRB2 ALOX15 BAD BCL2 CALM3 CASP3 CASP7 CCNB1 CCND1 CDK4 CSNK2A1 EGFR HIF1A HK2

Column: Table6.xls-Sheet1-Unnamed_7
Caption: Click here for additional data file
Genes (14): ADORA3 ADRA1A AKT1 APP BCL2 CALM1 CASP3 CCND2 CDK1 EP300 HSP90AA1 IKBKB MAPK14 TYMP

Column: Table6.xls-Sheet1-Unnamed_8
Caption: Click here for additional data file
Genes (17): ADRA1B AGTR1 BAD BCL2L1 BRAF CALM3 CCND2 CCNE1 CDK2 DRD1 DUSP3 EGFR ERBB2 FASN GSK3B HSP90AB1 INSR

Column: Table6.xls-Sheet1-Unnamed_9
Caption: Click here for additional data file
Genes (15): ADRA1A BRAF CASP3 CCND2 CCNE1 CDK1 DRD2 EGFR ERBB2 F3 IGF1R IKBKB LRP6 MAPK14 PIK3CA

Column: Table6.xls-Sheet1-Unnamed_10
Caption: Click here for additional data file
Genes (18): ADRA2A CALM1 CASP7 CCNE1 CDK2 CDK6 CYP2D6 DRD3 FGF1 HRAS HSP90AA1 IL2 INSR MAPK14 MMP3 MMP7 MTOR PIK3CB

Column: Table6.xls-Sheet1-Unnamed_11
Caption: Click here for additional data file
Genes (18): ADRA2B CALM3 CDK2 CDK4 CDK5 CYP1B1 DRD4 FGF2 GABRB2 GAPDH HSP90AB1 HSPA8 JAK3 MET MMP1 MMP9 PIK3CD PRKACA

Column: Table6.xls-Sheet1-Unnamed_12
Caption: Click here for additional data file
Genes (17): ADRA2C CDK4 CDK6 CFTR DNMT1 ERN1 GSK3A HIF1A HRAS IGF1R IKBKB KCNMA1 MAPK3 MMP14 MMP2 PRKCA PRKCD

Column: Table6.xls-Sheet1-Unnamed_13
Caption: Click here for additional data file
Genes (19): ADRB2 CDK6 CHRM1 EGFR EP300 GAPDH GSK3B HK1 HSPA8 HTR1B MAPK8 MMP9 NOS2 PGR PIK3CA PLA2G2A PRKCB PRKCE SRC

Column: Table6.xls-Sheet1-Unnamed_14
Caption: Click here for additional data file
Genes (18): AGTR1 CHRM1 CHRM2 EP300 GSK3B HK2 HTR2A IKBKB MAOB MAP3K7 MAPK14 MAPK3 PDPK1 PIK3CA PIK3CB PLA2G5 PRKCG RORC

Column: Table6.xls-Sheet1-Unnamed_15
Caption: Click here for additional data file
Genes (16): AVPR2 CHRM2 DRD1 EP300 ERBB2 HDAC2 HTR2B IGF1R MAP2K1 MAPK8 MAPT PIK3CB PIK3CD PIK3CG PRKACA RXRA

Column: Table6.xls-Sheet1-Unnamed_16
Caption: Click here for additional data file
Genes (17): DRD2 EGFR HTR2C INSR MAP3K7 MAPK3 MME MTOR NTRK1 PIK3CD PLK1 PRKCA PTK2B RAF1 STAT1 TNF TSPO

Column: Table6.xls-Sheet1-Unnamed_17
Caption: Click here for additional data file
Genes (16): CHRM1 EP300 ERBB2 FASN HRAS HTR6 MAPK3 MAPK8 NOS2 PDGFRA PLK1 PRKCB PRKDC ROCK2 SRC STAT6

Column: Table6.xls-Sheet1-Unnamed_18
Caption: Click here for additional data file
Genes (15): CHRM2 FGF1 HRAS HTR1B IKBKB MAOB MAP2K1 PDGFRB PRKACA PRKCD PRKCG SERPINE1 SNCA STAT1 VEGFA

Column: Table6.xls-Sheet1-Unnamed_19
Caption: Click here for additional data file
Genes (14): ADAM17 CHRM3 FGF2 HTR6 IKBKB MAP3K7 MAPK3 MAPK8 MCL1 PDPK1 PPM1A PRKACA PRKCE PTGS2

Column: Table6.xls-Sheet1-Unnamed_20
Caption: Click here for additional data file
Genes (13): CHRNA7 FLT3 JAK3 MAP3K7 MAPK8 MET PDE3A PFKFB3 PRKACA PRKCA PRKCG SLC6A3 TNF

Column: Table6.xls-Sheet1-Unnamed_21
Caption: Click here for additional data file
Genes (11): CRHR1 FLT4 IRAK4 MAP2K1 MMP9 PDE4A PIK3CA PRKCA PRKCB PRKCH TNF

Column: Table6.xls-Sheet1-Unnamed_22
Caption: Click here for additional data file
Genes (10): DRD1 MAPK3 MMP16 MTOR PDE4B PIK3CA PIK3CB PRKCB PRKCG RAF1

Column: Table6.xls-Sheet1-Unnamed_23
Caption: Click here for additional data file
Genes (10): ABCC1 DRD2 GSK3B MAP2K1 MAPK3 PDE4D PIK3CB PIK3CD PRKCG RPS6KA1

Column: Table6.xls-Sheet1-Unnamed_24
Caption: Click here for additional data file
Genes (10): DRD3 HRAS MAP2K1 MAPK3 PDGFRA PIK3CA PIK3CD PRKCA RAF1 RPS6KA3

Column: Table6.xls-Sheet1-Unnamed_25
Caption: Click here for additional data file
Genes (9): DRD4 HSP90AA1 MAPK8 PDGFRB PIK3CB PRKCA PRKCB PTGS1 ROCK1

Column: Table6.xls-Sheet1-Unnamed_26
Caption: Click here for additional data file
Genes (9): ABCB1 F2 HSP90AB1 MAP2K1 PIK3CD PRKCB PRKCG PTGS2 ROCK2

Column: Table6.xls-Sheet1-Unnamed_27
Caption: Click here for additional data file
Genes (7): GABRA1 IGF1R MAPK3 PIK3CA PRKACA PRKCG RAF1

Column: Table6.xls-Sheet1-Unnamed_28
Caption: Click here for additional data file
Genes (7): GABRB2 IKBKB MAP2K1 MAPK3 PIM1 RPS6KA1 SLC6A4

Column: Table6.xls-Sheet1-Unnamed_29
Caption: Click here for additional data file
Genes (6): GPR35 IL2 MAPK8 PRKCA RPS6KA3 SLC2A1

Column: Table6.xls-Sheet1-Unnamed_30
Caption: Click here for additional data file
Genes (6): HTR1B INSR MAP2K1 MAP3K7 PRKCB VEGFA

Column: Table6.xls-Sheet1-Unnamed_31
Caption: Click here for additional data file
Genes (6): EGLN1 HTR2A JAK3 PRKCE RAF1 TNF

Column: Table6.xls-Sheet1-Unnamed_32
Caption: Click here for additional data file
Genes (6): HTR2B KDR MAPKAPK2 PRKCG ROCK1 SRC

Column: Table6.xls-Sheet1-Unnamed_33
Caption: Click here for additional data file
Genes (5): HTR2C KIT MAP2K1 STAT1 TNNI3

Column: Table6.xls-Sheet1-Unnamed_34
Caption: Click here for additional data file
Genes (5): HTR6 MCL1 PTGS2 ROCK2 STAT6

Column: Table8.xls-Sheet1-Unnamed_4
Caption: Click here for additional data file
Genes (5): ABL1 ADORA1 ADORA2A AGTR1 AKT1

Column: Table8.xls-Sheet1-Unnamed_5
Caption: Click here for additional data file
Genes (6): ADORA1 ADORA2A ADORA3 ADRA2A ADRB2 APP

Column: Table8.xls-Sheet1-Unnamed_6
Caption: Click here for additional data file
Genes (8): ADORA2A ADORA2B ADORA3 ADRA2A ADRB2 AGTR1 BCL2 EGFR

Column: Table8.xls-Sheet1-Unnamed_7
Caption: Click here for additional data file
Genes (7): ADRA1A ADRA1B ADRA2B ADRB2 AKT1 BRAF EP300

Column: Table8.xls-Sheet1-Unnamed_8
Caption: Click here for additional data file
Genes (7): ADRA1A ADRA2A ADRA2C AKT1 APP CCNB1 F2

Column: Table8.xls-Sheet1-Unnamed_9
Caption: Click here for additional data file
Genes (10): ADRA2A ADRA2B ADRB2 AGTR1 ALOX12 BCL2 BRAF CASP3 CDK1 F3

Column: Table8.xls-Sheet1-Unnamed_10
Caption: Click here for additional data file
Genes (9): ADRA2B ADRA2C AKT1 ALOX12 ALOX5 BRAF CASP3 CDK2 PTK2B

Column: Table8.xls-Sheet1-Unnamed_11
Caption: Click here for additional data file
Genes (8): ADRA2C ADRB2 ALOX15 APP CALM1 CDK4 FGF2 MAPK14

Column: Table8.xls-Sheet1-Unnamed_12
Caption: Click here for additional data file
Genes (9): ADRB2 AKT1 BCL2 CALM1 CALM3 CFTR EGFR HRAS MAPK14

Column: Table8.xls-Sheet1-Unnamed_13
Caption: Click here for additional data file
Genes (9): AGTR1 BAD CALM3 CFTR CHRM1 EGFR HSP90AA1 MTOR TSPO

Column: Table8.xls-Sheet1-Unnamed_14
Caption: Click here for additional data file
Genes (10): AKT1 CALM1 CASP3 CCND1 CHRM1 CHRM2 CHRM3 ERBB2 GSK3B IKBKB

Column: Table8.xls-Sheet1-Unnamed_15
Caption: Click here for additional data file
Genes (10): AVPR2 BRAF CALM3 CHRM2 CHRM3 CRHR1 DRD2 F3 HSP90AA1 IL2

Column: Table8.xls-Sheet1-Unnamed_16
Caption: Click here for additional data file
Genes (9): CALM1 CFTR CHRM3 CHRNA7 EGFR HSP90AB1 KDR MAPK14 PTK2B

Column: Table8.xls-Sheet1-Unnamed_17
Caption: Click here for additional data file
Genes (8): CALM3 CHRNA7 CRHR1 DRD1 ERBB2 FGF1 IKBKB MET

Column: Table8.xls-Sheet1-Unnamed_18
Caption: Click here for additional data file
Genes (8): ABCC1 CCNB1 CHRM2 DRD1 DRD2 F2 FGF2 OPRD1

Column: Table8.xls-Sheet1-Unnamed_19
Caption: Click here for additional data file
Genes (8): CCND2 CHRM3 DRD2 DRD3 F3 FLT3 OPRM1 PDE4D

Column: Table8.xls-Sheet1-Unnamed_20
Caption: Click here for additional data file
Genes (8): CDK1 DRD1 DRD3 DRD4 FGF1 FLT4 PDPK1 SERPINE1

Column: Table8.xls-Sheet1-Unnamed_21
Caption: Click here for additional data file
Genes (8): CHRNA7 DRD2 DRD4 F2 FGF2 GSK3B PDGFRB PIK3CA

Column: Table8.xls-Sheet1-Unnamed_22
Caption: Click here for additional data file
Genes (8): DRD3 EGFR HIF1A MAPK14 MTOR PDPK1 PLK1 PTK2B

Column: Table8.xls-Sheet1-Unnamed_23
Caption: Click here for additional data file
Genes (10): DRD2 EGFR F2 GABRB2 HIF1A HRAS MTOR PGF PRKACA PTK2B

Column: Table8.xls-Sheet1-Unnamed_24
Caption: Click here for additional data file
Genes (9): DRD4 GPR35 GSK3B HRAS HSP90AA1 MTOR PIK3CG PRKCA PTK2B

Column: Table8.xls-Sheet1-Unnamed_25
Caption: Click here for additional data file
Genes (9): EGFR FGF2 GABRA1 HK2 HTR1B IGF1R KDR PLA2G2A PRKCB

Column: Table8.xls-Sheet1-Unnamed_26
Caption: Click here for additional data file
Genes (8): ERBB2 GABRB2 GPR35 HTR2A INSR NTRK1 PLA2G5 PRKCD

Column: Table8.xls-Sheet1-Unnamed_27
Caption: Click here for additional data file
Genes (9): F2 GSK3B HIF1A HTR2B JAK3 KCNMA1 OPRM1 PLG PRKCE

Column: Table8.xls-Sheet1-Unnamed_28
Caption: Click here for additional data file
Genes (10): HRAS HTR1B HTR2C IL2 KDR MMP9 PRKACA PRKCG PTK2B SERPINE1

Column: Table8.xls-Sheet1-Unnamed_29
Caption: Click here for additional data file
Genes (10): FGF1 HTR1B HTR2A HTR6 INSR KIT OPRM1 PDGFRA PRKCA PRKCH

Column: Table8.xls-Sheet1-Unnamed_30
Caption: Click here for additional data file
Genes (10): FGF2 HTR2A HTR2B IGF1R KCNMA1 MAPK3 MET PDE4B PDGFRB PRKCD

Column: Table8.xls-Sheet1-Unnamed_31
Caption: Click here for additional data file
Genes (10): ABCC1 FLT3 HTR2B HTR2C INSR MAPK3 MAPK8 MMP2 PDE4D PDPK1

Column: Table8.xls-Sheet1-Unnamed_32
Caption: Click here for additional data file
Genes (10): FLT4 HTR2C IL2 JAK3 MMP9 NOS2 PDPK1 PIK3CA PTGER4 RAF1

Column: Table8.xls-Sheet1-Unnamed_33
Caption: Click here for additional data file
Genes (10): ABCB1 HTR6 KCNMA1 MMP2 MTOR NTRK1 PDE3A PIK3CB PTGS2 ROCK1

Column: Table8.xls-Sheet1-Unnamed_34
Caption: Click here for additional data file
Genes (10): ABCC1 HRAS KDR KIT PDE4B PDGFRA PIK3CG PIM1 PTK2 RPS6KA1

Column: Table8.xls-Sheet1-Unnamed_35
Caption: Click here for additional data file
Genes (8): HSP90AA1 NTRK1 PDE4D PDGFRB PIK3CG PLG RAF1 RPS6KA3

Column: Table8.xls-Sheet1-Unnamed_36
Caption: Click here for additional data file
Genes (8): ABCB1 HSP90AB1 OPRK1 OPRM1 PDGFRA PDPK1 PRKACA SRC

Column: Table8.xls-Sheet1-Unnamed_37
Caption: Click here for additional data file
Genes (9): HTR2A OPRM1 PDE3A PDPK1 PGF PIK3CA PRKCA PRKCB SYK

Column: Table8.xls-Sheet1-Unnamed_38
Caption: Click here for additional data file
Genes (9): HTR2B MAP3K7 PDE4B PIK3CA PIK3CG PRKACA PRKCB PRKCE TNF

Column: Table8.xls-Sheet1-Unnamed_39
Caption: Click here for additional data file
Genes (9): IGF1R PDGFRA PIK3CB PRKACA PRKCB PRKCD PTAFR TNF VEGFA

Column: Table8.xls-Sheet1-Unnamed_40
Caption: Click here for additional data file
Genes (9): IL2 PDPK1 PIK3CD PRKCB PRKCE PTAFR ROCK2 SLC2A1 VEGFA

Column: Table8.xls-Sheet1-Unnamed_41
Caption: Click here for additional data file
Genes (7): INSR PIK3CA PRKCA PRKCE PRKCG PTGS1 TNF

Column: Table8.xls-Sheet1-Unnamed_42
Caption: Click here for additional data file
Genes (7): KDR MAPK3 PIK3CG PRKCB PRKCH PTGS2 SLC6A4

Column: Table8.xls-Sheet1-Unnamed_43
Caption: Click here for additional data file
Genes (7): KIT MAPK3 PRKACA PRKCD PTGER4 ROCK1 SRC

Column: Table8.xls-Sheet1-Unnamed_44
Caption: Click here for additional data file
Genes (7): MAP2K1 MAPK3 MET PRKCB SLC2A1 SRC TNF

Column: Table8.xls-Sheet1-Unnamed_45
Caption: Click here for additional data file
Genes (6): NTRK1 PRKCD PTK2 SLC6A4 TNNI3 TRPV1

Column: Table8.xls-Sheet1-Unnamed_46
Caption: Click here for additional data file
Genes (6): MAPK3 PDGFRA RAF1 S1PR2 SRC TRPV1

Column: Table8.xls-Sheet1-Unnamed_47
Caption: Click here for additional data file
Genes (5): PDGFRB PTAFR ROCK1 SRC STAT1

Column: Table8.xls-Sheet1-Unnamed_48
Caption: Click here for additional data file
Genes (5): PDPK1 PTK2 SRC SYK TNNC1

Column: Table8.xls-Sheet1-Unnamed_49
Caption: Click here for additional data file
Genes (5): PIK3CA ROCK1 STAT6 TNF TNNI3

Column: Table9.xls-Sheet1-Unnamed_4
Caption: Click here for additional data file
Genes (7): ABL1 ADORA1 ADRA1B ADRA2A BAD CCND1 HTR1B

Column: Table9.xls-Sheet1-Unnamed_5
Caption: Click here for additional data file
Genes (9): ADORA1 ADORA2A ADRA1A ADRA2C ADRB2 ALOX5 BCL2 CCNB1 HTR2A

Column: Table9.xls-Sheet1-Unnamed_6
Caption: Click here for additional data file
Genes (6): ADORA2A ADRA1A APP BCL2L1 CCND2 HTR2B

Column: Table9.xls-Sheet1-Unnamed_7
Caption: Click here for additional data file
Genes (10): ADRA1A ADRA2C AKT1 AVPR2 CALM1 CASP3 CCNE1 CHRNA7 HTR2C TSPO

Column: Table9.xls-Sheet1-Unnamed_8
Caption: Click here for additional data file
Genes (9): ADRA2C APP CALM3 CDK1 CDK4 CHRM1 CHRNA7 EGFR MTOR

Column: Table9.xls-Sheet1-Unnamed_9
Caption: Click here for additional data file
Genes (8): AKT1 CDK2 CDK6 CHRM1 CHRM2 EGFR ERBB2 HK1

Column: Table9.xls-Sheet1-Unnamed_10
Caption: Click here for additional data file
Genes (7): APP CDK4 CHRM3 DRD2 ERBB2 HK2 PTK2B

Column: Table9.xls-Sheet1-Unnamed_11
Caption: Click here for additional data file
Genes (8): CDK6 CHRM1 CHRNA7 FLT3 GABRA1 HK1 MAOB PTK2B

Column: Table9.xls-Sheet1-Unnamed_12
Caption: Click here for additional data file
Genes (9): CHRM2 DRD2 FLT4 GAPDH HSP90AA1 HTR2A IGF1R INSR MCL1

Column: Table9.xls-Sheet1-Unnamed_13
Caption: Click here for additional data file
Genes (8): CHRM3 DRD3 GABRA1 HRAS HSP90AB1 IKBKB OPRD1 PGR

Column: Table9.xls-Sheet1-Unnamed_14
Caption: Click here for additional data file
Genes (8): CHRNA7 GABRA1 GABRB2 HSP90AA1 HTR1B INSR OPRM1 PLA2G2A

Column: Table9.xls-Sheet1-Unnamed_15
Caption: Click here for additional data file
Genes (8): DRD1 GABRB2 HSP90AB1 KCNMA1 MAP3K7 OPRD1 PDE4A PTGS2

Column: Table9.xls-Sheet1-Unnamed_16
Caption: Click here for additional data file
Genes (8): DRD2 HTR1B HTR2A KDR NOS2 PIK3CA PRKCB RAF1

Column: Table9.xls-Sheet1-Unnamed_17
Caption: Click here for additional data file
Genes (7): DRD3 HTR2A KCNMA1 OPRD1 PDE4A PRKCG ROCK1

Column: Table9.xls-Sheet1-Unnamed_18
Caption: Click here for additional data file
Genes (6): DRD4 HTR2B OPRD1 OPRM1 PDE4B SRC

Column: Table9.xls-Sheet1-Unnamed_19
Caption: Click here for additional data file
Genes (6): EZR HTR2C OPRM1 PDE4D PRKACA PTK2B

Column: Table9.xls-Sheet1-Unnamed_20
Caption: Click here for additional data file
Genes (6): IGF1R MAPK3 MTOR PIK3CA SLC6A4 TRPV1

Column: Table9.xls-Sheet1-Unnamed_21
Caption: Click here for additional data file
Genes (5): GABRA1 IKBKB PLA2G2A SLC2A1 TRPV1

Column: Table5.xls-Sheet1-Supplementary_file_table_S5_Target_prediction_and_overlapping
Caption: Click here for additional data file
Genes (399): ABCB1 ABCC1 ABCG2 ABL1 ACHE ACP1 ADA ADAM10 ADAM17 ADAM9 ADK ADORA1 ADORA2A ADORA2B ADORA3 ADRA1A ADRA1B ADRA1D ADRA2A ADRA2B ADRA2C ADRB2 AGTR1 AKR1B1 AKR1B10 AKR1C3 AKT1 ALB ALDH2 ALK ALOX12 ALOX15 ALOX5 ALPL AMY1A APH1A APH1B APP AR ARG1 ASF1A ASNS AURKA AURKB AVPR2 AXL BACE1 BAD BCHE BCL2 BCL2L1 BMP1 BRAF BTK CA1 CA12 CA13 CA14 CA2 CA3 CA4 CA5A CA5B CA6 CA7 CA9 CALM1 CALM3 CASP3 CASP7 CBR1 CCNB1 CCNB2 CCNB3 CCND1 CCND2 CCND3 CCNE1 CCNE2 CD38 CDA CDC25B CDK1 CDK2 CDK4 CDK5 CDK5R1 CDK6 CFTR CHEK1 CHEK2 CHRM1 CHRM2 CHRM3 CHRNA7 CLK1 CMA1 CRHR1 CSNK1G1 CSNK2A1 CTSB CTSL CTSS CXCR2 CYP11B1 CYP11B2 CYP19A1 CYP1A1 CYP1B1 CYP2D6 DNM1 DNM2 DNMT1 DPEP1 DPP4 DRD1 DRD2 DRD3 DRD4 DUSP3 DYRK1A DYRK1B ECE1 EGFR EGLN1 EIF4A1 ELANE ENPP2 EP300 EPHA2 EPHB4 EPHX2 ERBB2 ERG ERN1 ESR1 ESR2 EZR F10 F11 F2 F3 F7 FASN FEN1 FGF1 FGF2 FHIT FLT3 FLT4 FNTA FNTB FOLH1 FUT4 FUT7 GABRA1 GABRB2 GABRG2 GAPDH GBA1 GCGR GGH GLO1 GLRA1 GLRA2 GPR35 GRIK1 GRK6 GRM2 GRM4 GSK3A GSK3B HCK HDAC2 HDAC3 HIF1A HK1 HK2 HPSE HRAS HRH3 HSD17B1 HSD17B2 HSP90AA1 HSP90AB1 HSPA5 HSPA8 HTR1B HTR2A HTR2B HTR2C HTR6 HTT IDO1 IGF1R IGFBP1 IGFBP2 IGFBP3 IGFBP4 IGFBP5 IGFBP6 IKBKB IL2 IMPDH1 INSR IRAK4 JAK3 KCNA3 KCNH2 KCNMA1 KDM1A KDR KIT KLK1 KLK2 KRIT1 LCK LGALS1 LGALS3 LGALS7 LGALS9 LNPEP LRP6 MANBA MAOA MAOB MAP2K1 MAP3K7 MAP3K9 MAPK14 MAPK3 MAPK8 MAPKAPK2 MAPT MCL1 MELK MET MGAM MGMT MKNK1 MLNR MME MMP1 MMP12 MMP13 MMP14 MMP16 MMP2 MMP25 MMP3 MMP7 MMP8 MMP9 MPG MT-CO1 MT-CO2 MTOR NAALAD2 NADK NAE1 NAT1 NCOA2 NCSTN NEK1 NEK2 NET1 NMUR2 NOS2 NOX4 NQO2 NR5A1 NTRK1 ODC1 OGA OPRD1 OPRK1 OPRM1 P2RY12 PARP1 PDE10A PDE3A PDE4A PDE4B PDE4C PDE4D PDE5A PDGFRA PDGFRB PDK1 PDPK1 PFKFB3 PGD PGF PGR PI4KB PIK3CA PIK3CB PIK3CD PIK3CG PIM1 PIM2 PKIA PLA2G10 PLA2G2A PLA2G5 PLA2G7 PLG PLK1 PNP POLB PPARG PPIA PPM1A PRKACA PRKCA PRKCB PRKCD PRKCE PRKCG PRKCH PRKDC PRSS1 PSEN1 PSEN2 PSENEN PTAFR PTGER4 PTGS1 PTGS2 PTK2 PTK2B PTP4A3 PTPN1 PTPN2 PTPRS PYGM RAF1 RET ROCK1 ROCK2 RORC ROS1 RPS6KA1 RPS6KA3 RXRA S1PR2 SCN5A SELP SERPINE1 SHBG SIGMAR1 SLC10A2 SLC28A2 SLC28A3 SLC29A1 SLC2A1 SLC5A1 SLC5A11 SLC5A2 SLC5A4 SLC6A2 SLC6A3 SLC6A4 SLC6A5 SNCA SQLE SRC SRD5A1 ST3GAL3 STAT1 STAT6 SYK TAS2R31 TDP1 TERT TLR9 TNF TNKS TNKS2 TNNC1 TNNI3 TNNT2 TOP1 TOP2A TREH TRPV1 TSPO TTR TUBB1 TUBB3 TYMP TYR UPP1 VCP VDR VEGFA WEE1 XDH YARS1

Column: Table5.xls-Sheet1-Unnamed_2
Caption: Click here for additional data file
Genes (307): ABCB1 ABCC1 ABCG2 ABL1 ACHE ACP1 ADA ADAM10 ADAM17 ADAM9 ADK ADORA1 ADORA2A ADORA2B ADORA3 ADRA1A ADRA1B ADRA2A ADRA2B ADRA2C ADRB2 AGTR1 AKR1B1 AKR1B10 AKT1 ALB ALDH2 ALK ALOX12 ALOX15 ALOX5 ALPL APP AR ARG1 ASNS AURKA AURKB AVPR2 AXL BAD BCHE BCL2 BCL2L1 BMP1 BRAF BTK CA1 CA12 CA2 CA4 CA7 CA9 CALM1 CALM3 CASP3 CASP7 CBR1 CCNB1 CCND1 CCND2 CCNE1 CD38 CDK1 CDK2 CDK4 CDK5 CDK6 CFTR CHRM1 CHRM2 CHRM3 CHRNA7 CMA1 CRHR1 CSNK2A1 CTSB CTSL CTSS CXCR2 CYP11B1 CYP11B2 CYP19A1 CYP1A1 CYP1B1 CYP2D6 DNM1 DNM2 DNMT1 DPP4 DRD1 DRD2 DRD3 DRD4 DUSP3 DYRK1A ECE1 EGFR EGLN1 ELANE ENPP2 EP300 EPHX2 ERBB2 ERG ERN1 ESR1 ESR2 EZR F10 F2 F3 F7 FASN FEN1 FGF1 FGF2 FHIT FLT3 FLT4 FOLH1 FUT4 GABRA1 GABRB2 GAPDH GBA1 GLO1 GPR35 GSK3A GSK3B HCK HDAC2 HDAC3 HIF1A HK1 HK2 HPSE HRAS HSP90AA1 HSP90AB1 HSPA5 HSPA8 HTR1B HTR2A HTR2B HTR2C HTR6 HTT IDO1 IGF1R IGFBP1 IGFBP2 IGFBP3 IGFBP4 IGFBP5 IGFBP6 IKBKB IL2 IMPDH1 INSR IRAK4 JAK3 KCNH2 KCNMA1 KDR KIT KLK1 KLK2 LGALS1 LGALS3 LGALS7 LGALS9 LNPEP LRP6 MANBA MAOB MAP2K1 MAP3K7 MAPK14 MAPK3 MAPK8 MAPKAPK2 MAPT MCL1 MET MGAM MGMT MME MMP1 MMP12 MMP13 MMP14 MMP16 MMP2 MMP25 MMP3 MMP7 MMP8 MMP9 MTOR NAT1 NEK1 NOS2 NOX4 NR5A1 NTRK1 ODC1 OGA OPRD1 OPRK1 OPRM1 P2RY12 PARP1 PDE3A PDE4A PDE4B PDE4D PDE5A PDGFRA PDGFRB PDPK1 PFKFB3 PGF PGR PIK3CA PIK3CB PIK3CD PIK3CG PIM1 PIM2 PLA2G2A PLA2G5 PLA2G7 PLG PLK1 PPARG PPIA PPM1A PRKACA PRKCA PRKCB PRKCD PRKCE PRKCG PRKCH PRKDC PRSS1 PTAFR PTGER4 PTGS1 PTGS2 PTK2 PTK2B PTPN2 PYGM RAF1 RET ROCK1 ROCK2 RORC ROS1 RPS6KA1 RPS6KA3 RXRA S1PR2 SCN5A SELP SERPINE1 SHBG SIGMAR1 SLC10A2 SLC29A1 SLC2A1 SLC5A1 SLC5A2 SLC5A4 SLC6A3 SLC6A4 SNCA SRC SRD5A1 ST3GAL3 STAT1 STAT6 SYK TERT TLR9 TNF TNKS TNKS2 TNNC1 TNNI3 TNNT2 TOP1 TOP2A TREH TRPV1 TSPO TTR TUBB1 TUBB3 TYMP TYR VCP VDR VEGFA XDH

Column: Table5.xls-Sheet1-Unnamed_3
Caption: Click here for additional data file
Genes (157): ABCB1 ABCC1 ABL1 ADORA1 ADORA2A ADORA2B ADORA3 ADRA1A ADRA1B ADRA2A ADRA2B ADRA2C ADRB2 AGTR1 AKT1 ALOX12 ALOX15 ALOX5 APP AVPR2 BAD BCL2 BCL2L1 BRAF CALM1 CALM3 CASP3 CCNB1 CCND1 CCND2 CCNE1 CDK1 CDK2 CDK4 CDK6 CFTR CHRM1 CHRM2 CHRM3 CHRNA7 CRHR1 CYP1B1 CYP2D6 DNMT1 DRD1 DRD2 DRD3 DRD4 EGFR EGLN1 EP300 ERBB2 EZR F2 F3 FASN FGF1 FGF2 FLT3 FLT4 GABRA1 GABRB2 GAPDH GPR35 GSK3B HIF1A HK1 HK2 HRAS HSP90AA1 HSP90AB1 HTR1B HTR2A HTR2B HTR2C HTR6 IGF1R IKBKB IL2 INSR IRAK4 JAK3 KCNMA1 KDR KIT MAOB MAP2K1 MAP3K7 MAPK14 MAPK3 MAPK8 MCL1 MET MMP1 MMP16 MMP2 MMP9 MTOR NOS2 NTRK1 OPRD1 OPRK1 OPRM1 PDE3A PDE4A PDE4B PDE4D PDGFRA PDGFRB PDPK1 PFKFB3 PGF PGR PIK3CA PIK3CB PIK3CD PIK3CG PIM1 PLA2G2A PLA2G5 PLG PLK1 PRKACA PRKCA PRKCB PRKCD PRKCE PRKCG PRKCH PRSS1 PTAFR PTGER4 PTGS1 PTGS2 PTK2 PTK2B RAF1 ROCK1 ROCK2 RPS6KA1 RPS6KA3 RXRA S1PR2 SERPINE1 SLC2A1 SLC6A4 SRC STAT1 STAT6 SYK TNF TNNC1 TNNI3 TRPV1 TSPO TYMP VEGFA

Column: Table5.xls-Sheet1-Unnamed_4
Caption: Click here for additional data file
Genes (347): ABCB1 ABCC1 ABCG2 ABL1 ACHE ACP1 ADA ADAM10 ADAM17 ADAM9 ADK ADORA1 ADORA2A ADORA2B ADORA3 ADRA1A ADRA1B ADRA1D ADRA2A ADRA2B ADRA2C ADRB2 AGTR1 AKR1B1 AKR1B10 AKT1 ALB ALDH2 ALK ALOX12 ALOX15 ALOX5 ALPL AMY1A APP AR ARG1 ASNS AURKA AURKB AVPR2 AXL BACE1 BAD BCHE BCL2 BCL2L1 BMP1 BRAF BTK CA1 CA12 CA13 CA14 CA2 CA3 CA4 CA5A CA5B CA6 CA7 CA9 CALM1 CALM3 CASP3 CASP7 CBR1 CCNB1 CCNB2 CCNB3 CCND1 CCND2 CCNE1 CD38 CDK1 CDK2 CDK4 CDK5 CDK6 CFTR CHEK1 CHRM1 CHRM2 CHRM3 CHRNA7 CMA1 CRHR1 CSNK2A1 CTSB CTSS CXCR2 CYP11B1 CYP11B2 CYP19A1 CYP1A1 CYP1B1 CYP2D6 DNM1 DNM2 DNMT1 DPEP1 DPP4 DRD1 DRD2 DRD3 DRD4 DUSP3 DYRK1A ECE1 EGFR EGLN1 EIF4A1 ELANE ENPP2 EP300 EPHX2 ERBB2 ERG ERN1 ESR1 ESR2 EZR F10 F2 F3 F7 FASN FEN1 FGF1 FGF2 FHIT FLT3 FLT4 FOLH1 FUT4 FUT7 GABRA1 GABRB2 GABRG2 GAPDH GBA1 GLO1 GPR35 GRK6 GSK3A GSK3B HCK HDAC2 HDAC3 HIF1A HK1 HK2 HPSE HRAS HSD17B1 HSD17B2 HSP90AA1 HSP90AB1 HSPA5 HSPA8 HTR1B HTR2A HTR2B HTR2C HTR6 HTT IDO1 IGF1R IGFBP1 IGFBP2 IGFBP3 IGFBP4 IGFBP5 IGFBP6 IKBKB IL2 IMPDH1 INSR IRAK4 JAK3 KCNA3 KCNH2 KCNMA1 KDR KIT KLK1 KLK2 LCK LGALS1 LGALS3 LGALS7 LGALS9 LNPEP LRP6 MANBA MAOA MAOB MAP2K1 MAP3K7 MAPK14 MAPK3 MAPK8 MAPKAPK2 MAPT MCL1 MET MGAM MGMT MME MMP1 MMP12 MMP13 MMP14 MMP16 MMP2 MMP25 MMP3 MMP7 MMP8 MMP9 MT-CO1 MT-CO2 MTOR NADK NAT1 NCOA2 NEK1 NMUR2 NOS2 NOX4 NQO2 NR5A1 NTRK1 ODC1 OGA OPRD1 OPRK1 OPRM1 P2RY12 PARP1 PDE3A PDE4A PDE4B PDE4D PDE5A PDGFRA PDGFRB PDK1 PDPK1 PFKFB3 PGD PGF PGR PIK3CA PIK3CB PIK3CD PIK3CG PIM1 PIM2 PLA2G10 PLA2G2A PLA2G5 PLA2G7 PLG PLK1 PNP POLB PPARG PPIA PPM1A PRKACA PRKCA PRKCB PRKCD PRKCE PRKCG PRKCH PRKDC PRSS1 PTAFR PTGER4 PTGS1 PTGS2 PTK2 PTK2B PTPN1 PTPN2 PTPRS PYGM RET ROCK1 ROCK2 RORC ROS1 RPS6KA1 RPS6KA3 RXRA S1PR2 SCN5A SELP SERPINE1 SHBG SIGMAR1 SLC10A2 SLC28A2 SLC28A3 SLC29A1 SLC2A1 SLC5A1 SLC5A11 SLC5A2 SLC5A4 SLC6A2 SLC6A3 SLC6A4 SNCA SQLE SRC SRD5A1 ST3GAL3 STAT1 STAT6 SYK TAS2R31 TDP1 TERT TLR9 TNF TNKS TNKS2 TNNC1 TNNI3 TNNT2 TOP1 TOP2A TREH TRPV1 TSPO TTR TUBB1 TYMP TYR VCP VDR VEGFA XDH YARS1
